Paper: PMC6657180
Source: Rummagene, which extracts columns of genes from supplementary tables. Genes are given as human symbols even where the study used another organism, and not in the table's order.

Column: 13148_2019_703_MOESM1_ESM.docx-1-Gene_namea
Caption: Of 702 patients in the study cohort and 366 patients in the validation cohort, **1**  Table S1. Characteristics of patients in the study cohort and the validation cohort. Table S2. Genes used to define CIMP status in previous studies that were available on the 450k methylation array. Table S3. CpG sites identified in the study cohort that were included or excluded in the final analyses. Table S4. Association of the coefficient score with characteristics of colorectal cancer patients in the study cohort and the validation cohort. Figure S1. Heatmaps showing the methylation level of the seven CpG sites across all the patients in the study cohort (A) and the validation cohort (B), respectively. Figure S2. Unadjusted Kaplan–Meier curves of the association of the coefficient score with disease-specific survival and non-disease-specific survival in the validation cohort. (DOCX 2549 kb)
Genes (10): HRK, ADAMTS1, CADM1, PRDM2, EDIL3, CDH13, SOCS1, HAND1, APBA1, KIRREL2

Column: 13148_2019_703_MOESM1_ESM.docx-1-Gene_namea_1
Genes (8): LOX, APC, STOX2, APBA2, ELMO1, ID4, CALD1, CHFR

Column: 13148_2019_703_MOESM1_ESM.docx-1-Gene_namea_2
Genes (9): UCHL1, RUNX3, FBN2, BRAF, IGF2, CDKN2A, CRABP1, HIC1, THBD

Column: 13148_2019_703_MOESM1_ESM.docx-1-Gene_namea_3
Genes (11): MLH1, MGMT, WRN, SLC13A5, HLTF, RASSF2, DUSP26, IGFBP3, CACNA1G, TIMP3, GATA5
